Paper: PMC10214241
Source: Rummagene, which extracts columns of genes from supplementary tables. Genes are given as human symbols even where the study used another organism, and not in the table's order.

Column: ADVS-10-2204514-s008.xlsx-Supplementary_Table_5_Single_c-Supplementary_Table_5_single_cell_RNA_sequencing_of_tumor_cluster_features; ADVS-10-2204514-s008.xlsx-Supplementary_Table_5_Single_c-Unnamed_1
Caption: tumor inflammation and ferroptosis signature was demonstrated between tumor cell groups (Figure 1G; Table **S5**)  Supporting Information  Click here for additional data file
Genes (1040): ABHD17A, ABLIM1, ABRACL, ACOT13, ACP5, ACTR3, ADI1, ADIPOR1, ADIRF, AHCY, AK2, AKR1B10, AKR1C1, AKR1C2, AKR7A2, ALDH2, ALDOA, ALKBH7, ANAPC11, ANAPC16, ANP32A, ANXA1, ANXA4, AP1M2, AP2M1, AP2S1, APOBEC3A, APOE, APRT, AQP3, ARF5, ARL2, ARL3, ARL5A, ARL6IP4, ARL8B, ARLN, ARMC10, ARPC1A, ARPC3, ARPC4, ARPC5L, ARPP19, ATG12, ATOX1, ATP5F1C, ATP5F1D, ATP5F1E, ATP5MC1, ATP5MC2, ATP5MC3, ATP5ME, ATP5MF, ATP5MG, ATP5MJ, ATP5MK, ATP5PB, ATP5PD, ATP5PF, ATP5PO, ATP6V0C, ATP6V1D, ATP6V1F, ATP6V1G1, ATRAID, BAG1, BAK1, BANF1, BBLN, BEX3, BID, BLOC1S1, BLOC1S2, BLVRB, BNIP3, BNIP3L, BOLA3, BRI3, BRK1, BRMS1, BTBD6, BTF3, BTF3L4, BTG1, BTG2, BTG3, BUD31, BZW1, C11orf58, C12orf57, C14orf119, C19orf33, C19orf53, C1orf122, C6orf132, C9orf78, CA2, CALM1, CALML3, CALML5, CAPG, CAPRIN1, CAPZA1, CAPZA2, CARHSP1, CASP4, CCDC167, CCNC, CCNI, CCNQ, CCSER2, CD24, CDA, CDC26, CDC42, CDK2AP1, CEBPB, CEBPD, CETN2, CFAP251, CFAP298, CFAP36, CFL1, CFLAR, CHCHD1, CHCHD2, CHCHD5, CHCHD7, CHLSN, CHMP2A, CHMP3, CHMP4A, CHMP4B, CHMP5, CHURC1, CIAO2B, CIB1, CINP, CIRBP, CIRSR, CISD1, CISD3, CITED4, CLIC1, CLIC3, CLK1, CLNS1A, CLTA, CLTB, CMAS, CMPK1, CNBP, CNFN, CNN3, COA3, COA4, COA6, COA8, COMMD1, COMMD6, COMMD7, COMMD8, COPRS, COPS9, COPZ1, CORO1B, COX14, COX16, COX17, COX20, COX4I1, COX5A, COX5B, COX6A1, COX6B1, COX6C, COX7A2, COX7A2L, COX7B, COX7C, COX8A, COXFA4, COXFA4L2, CRABP2, CRCT1, CREG1, CRYAB, CSNK1A1, CSNK2B, CSRP1, CSRP2, CST3, CST6, CSTA, CSTB, CTNNBIP1, CWC15, CXCL10, CXCL9, CYB5A, CYCS, DBI, DBNDD2, DBNL, DCTN2, DCTN3, DCUN1D5, DCXR, DDIT4, DDT, DECR1, DEF8, DEFB1, DEFB4A, DERA, DESI1, DGCR6L, DMAC1, DMKN, DNAJA2, DNAJB6, DNAJC19, DNAJC8, DNPH1, DPM2, DPM3, DPY30, DSC2, DSG1, DSTN, DTD1, DUSP14, DUSP23, DYNLL1, DYNLRB1, DYNLT1, DYNLT3, EBPL, ECHS1, EDF1, EEF1A1, EEF1B2, EEF1D, EEF1G, EFHD2, EGLN3, EHF, EIF1, EIF2A, EIF2S1, EIF2S2, EIF3E, EIF3F, EIF3H, EIF3I, EIF3J, EIF3K, EIF3M, EIF4A1, EIF4E2, EIF4EBP1, EIF4EBP2, EIF4G2, EIF6, ELOB, EMC6, EMD, ENSA, ERG28, ETF1, ETFA, ETFB, FAAP20, FABP4, FABP5, FAM162A, FAM174C, FAM25A, FAM32A, FAM3A, FAM89A, FAM89B, FAU, FBXW5, FDX1, FIBP, FIS1, FKBP1A, FLOT1, FLYWCH2, FNTA, FTH1, FTL, FXR1, FXYD3, FYTTD1, GABARAP, GABARAPL2, GADD45GIP1, GAPDH, GCSH, GET3, GFUS, GGCT, GID8, GIPC1, GJB2, GJB6, GLIPR1, GLO1, GLRX3, GLRX5, GLTP, GNA15, GNAI3, GNAS, GNG10, GNG12, GNG5, GPR15LG, GPX2, GRHPR, GSTM3, GSTP1, GTF2A2, GTF2H5, GTF3A, GTF3C6, GUK1, H1-2, H2AJ, H3-3A, H3-3B, HAX1, HBA2, HBB, HCFC1R1, HDDC2, HEBP1, HEBP2, HES1, HES2, HIGD1A, HIKESHI, HINT1, HMGN1, HMGN2, HMGN3, HMOX2, HNRNPA1, HNRNPF, HNRNPL, HOPX, HSBP1, HSPB1, HSPE1, HTATIP2, ID1, IDH2, IDH3G, IFI27, IFI27L2, IFI35, IFIT1, IFITM2, IFNGR2, IGBP1, IGFBP2, IGFL1, IL18, IL1RN, IL36G, IMP3, IMPA2, ISCU, ISG15, ISG20, ISOC2, ITGAE, ITGB1BP1, ITPA, IVL, JOSD2, JUP, KCMF1, KHDC1L, KLK11, KLK6, KLK8, KRT10, KRT14, KRT16, KRT17, KRT5, KRT6A, KRT6B, KRT6C, KRT75, KRT80, KRTDAP, LAD1, LAMTOR1, LAMTOR2, LAMTOR4, LAMTOR5, LCE3D, LCN2, LDHA, LGALS3, LGALS7, LGALS7B, LRRC75A, LSM10, LSM12, LSM3, LSM5, LSM6, LTA4H, LY6D, LYPD3, LYPLA1, LZIC, MAF, MAGEA3, MAGEA4, MAGOH, MAL2, MALL, MANBAL, MAP3K13, MAPK13, MAPK6, MARCKSL1, MCTS1, MDFI, MDH2, MDK, MEA1, MED28, MED4, MED8, METAP2, METRNL, METTL26, METTL5, METTL9, MGMT, MIB2, MICOS10, MIEN1, MIF, MIMS2, MLX, MMP24OS, MOB4, MORF4L1, MPHOSPH6, MPST, MRPL11, MRPL14, MRPL17, MRPL19, MRPL2, MRPL20, MRPL21, MRPL27, MRPL33, MRPL36, MRPL4, MRPL40, MRPL43, MRPL47, MRPL51, MRPL52, MRPL54, MRPL55, MRPL57, MRPL9, MRPS10, MRPS11, MRPS12, MRPS15, MRPS16, MRPS17, MRPS18C, MRPS21, MRPS23, MRPS26, MRPS33, MRPS35, MRPS7, MSRB1, MSRB2, MT1X, MTCH2, MTIF3, MTLN, MTPN, MTSS1, MVB12A, MXD1, MXD4, MXRA7, MYL6, MZT2A, MZT2B, NAA10, NAA20, NACA, NAGK, NAMPT, NAPA, NBDY, NCBP2, NCK2, NDUFA1, NDUFA11, NDUFA12, NDUFA2, NDUFA3, NDUFA5, NDUFA6, NDUFA7, NDUFA8, NDUFAB1, NDUFAF2, NDUFAF8, NDUFB1, NDUFB2, NDUFB3, NDUFB4, NDUFB5, NDUFB6, NDUFB7, NDUFB8, NDUFC1, NDUFS3, NDUFS4, NDUFS5, NDUFS6, NDUFS8, NDUFV2, NEDD8, NENF, NGRN, NHERF1, NINJ1, NMB, NME1, NME2, NMI, NOL7, NOP10, NOP53, NOPCHAP1, NPC2, NQO1, NRARP, NRBF2, NSA2, NSFL1C, NSG1, NT5C3B, NTAN1, NTPCR, NUDT21, NUDT5, NUPR1, NUTF2, NXT1, OAZ1, OAZ2, OCIAD2, OLA1, OPTN, OST4, OSTF1, OTUB1, PAIP1, PAIP2, PAPOLA, PAXX, PCBD1, PCMTD1, PCNP, PDAP1, PDCD10, PDCD2, PDCD4, PDCD5, PDCD6, PDZD11, PDZK1IP1, PEBP1, PERP, PFDN1, PFDN4, PFDN5, PFDN6, PFN2, PGAM1, PGLS, PGM2, PHLDA2, PHPT1, PI3, PIH1D1, PIN4, PITPNA, PITPNB, PKP1, PKP3, PLA2G12A, PMF1, PMVK, PNRC1, PNRC2, POLD4, POLE4, POLR1D, POLR2F, POLR2G, POLR2H, POLR2I, POLR2K, POLR2L, POMP, POP7, PPA1, PPA2, PPCS, PPDPF, PPIA, PPIF, PPP1CA, PPP1R11, PPP1R14B, PPP4C, PRDX2, PRDX5, PRDX6, PRELID1, PRELID3B, PRR13, PSENEN, PSMA1, PSMA4, PSMA5, PSMA6, PSMA7, PSMB10, PSMB5, PSMB7, PSMC3, PSMD10, PSMD13, PSMD14, PSMD8, PSMD9, PSME1, PSMF1, PTGES3, PTPMT1, PTRHD1, PTS, PUM3, PXMP2, PYCARD, PYURF, RAB10, RAB11A, RAB11FIP1, RAB13, RAB22A, RAB25, RAB38, RAB4A, RAB5C, RAB5IF, RAB8A, RAB9A, RAC1, RACK1, RAD23B, RALB, RALBP1, RALY, RAN, RAP2B, RB1, RBCK1, RBIS, RBM3, RBP1, RBX1, REXO2, RHCG, RHEB, RHOA, RHOD, RHOV, RNF10, RNF11, RNF181, RNF187, RNF7, RNH1, ROMO1, RPF2, RPL10, RPL10A, RPL11, RPL12, RPL13, RPL13A, RPL14, RPL15, RPL17, RPL18, RPL18A, RPL19, RPL21, RPL22, RPL22L1, RPL23, RPL23A, RPL24, RPL26, RPL26L1, RPL27, RPL27A, RPL28, RPL29, RPL3, RPL30, RPL31, RPL32, RPL34, RPL35, RPL35A, RPL36, RPL36A, RPL36AL, RPL37, RPL37A, RPL38, RPL39, RPL4, RPL41, RPL5, RPL6, RPL7, RPL7A, RPL8, RPL9, RPLP0, RPLP1, RPLP2, RPP21, RPS10, RPS11, RPS12, RPS13, RPS14, RPS15, RPS15A, RPS16, RPS17, RPS18, RPS19, RPS19BP1, RPS2, RPS20, RPS21, RPS23, RPS24, RPS25, RPS26, RPS27, RPS27A, RPS27L, RPS28, RPS29, RPS3, RPS3A, RPS4X, RPS4Y1, RPS5, RPS6, RPS6KB2, RPS7, RPS8, RPS9, RPSA, RRP36, RSL24D1, RSRC1, RSU1, RTCB, RTF2, RTL8C, RTRAF, RWDD1, S100A10, S100A11, S100A12, S100A14, S100A16, S100A6, S100A7, S100A7A, S100A8, S100A9, SAA1, SAP18, SARNP, SBDS, SBSN, SCAND1, SCOC, SCP2, SDHB, SDHD, SEC61B, SEC61G, SELENOH, SELENOK, SELENOP, SELENOT, SELENOW, SEM1, SERF2, SERP1, SERPINB1, SERPINB3, SERPINB4, SERPINB5, SERPINB6, SF3B5, SF3B6, SFN, SH3BGRL, SH3BGRL3, SH3GLB1, SH3YL1, SHARPIN, SKP1, SLC25A39, SLC25A5, SLC25A6, SLIRP, SLPI, SLURP2, SLX9, SMAP1, SMDT1, SMIM26, SMIM30, SMIM7, SMUG1, SNAP29, SNF8, SNRNP27, SNRPA1, SNRPC, SNRPD2, SNRPD3, SNRPE, SNRPF, SNRPG, SNU13, SNX17, SNX3, SPRR1B, SPRR2A, SPRR2B, SPRR2D, SPRR2E, SPRR2F, SPRR2G, SPTSSA, SRA1, SRM, SRP14, SRP9, SRSF9, SSBP1, SSNA1, SSR4, SSU72, ST13, STAMBP, STARD10, STAU1, STK17A, STMP1, STRAP, STUB1, STX8, SUB1, SUCLG1, SUDS3, SUGT1, SULT2B1, SUMO2, SUPT4H1, SURF2, SYF2, TAF10, TAF11, TAF12, TAF9, TALDO1, TANK, TAX1BP3, TBCA, TCEAL8, TCEAL9, THOC7, TIMCC, TIMM10, TIMM13, TIMM8A, TIMM8B, TIPARP, TMA7, TMEM126A, TMEM134, TMEM141, TMEM147, TMEM167A, TMEM219, TMEM230, TMEM256, TMEM258, TMEM265, TMEM40, TMEM54, TMOD3, TMPRSS13, TMSB10, TMSB4X, TNIP2, TOLLIP, TOMM22, TOMM5, TOMM6, TOMM7, TPD52L1, TPD52L2, TPI1, TPMT, TPRG1L, TPRKB, TPT1, TRADD, TRAPPC1, TRAPPC2L, TRAPPC3, TRIM29, TRMT112, TSLIG1, TSPO, TSR3, TSTD1, TTC1, TUBA1C, TUBB2A, TUBB3, TWF1, TXN, TXN2, TXNL4A, UBA52, UBAC1, UBALD2, UBE2D2, UBE2D3, UBE2E3, UBE2F, UBE2I, UBE2K, UBE2M, UBE2N, UBE2Q2, UBE2V1, UBL5, UBXN1, UCHL3, UFC1, UFM1, UQCC2, UQCC3, UQCR10, UQCR11, UQCRB, UQCRFS1, UQCRH, UQCRQ, URI1, UROS, UTP11, VAMP3, VAMP8, VAT1, VBP1, VCF1, VCF2, VDAC1, VDAC2, VEGFB, VKORC1, VPS28, VPS29, VPS36, VSNL1, VTI1B, WASHC3, WDR33, WDR45B, WIPI2, YBX1, YBX3, YKT6, YPEL5, YWHAB, YWHAE, YWHAQ, ZBED11, ZC3H15, ZCCHC17, ZCRB1, ZFAND3, ZFAND6, ZFYVE21, ZNF185, ZNF385A, ZNF593, ZNF706, ZNRD2

Column: ADVS-10-2204514-s005.xlsx-Supple_6A-Unnamed_1
Caption: two platforms: the top 1500 genes up‐regulated in ferroptosis_high group by spatial transcriptomics (Table **S6A**)  Supporting Information  Click here for additional data file
Genes (1352): A2M, ABCF2, ABCF3, ABHD11, ABHD16A, ABHD6, ABI3, ABI3BP, ACAA2, ACBD4, ACBD6, ACO2, ACP5, ACSL4, ACSL5, ACTA1, ACTC1, ACTN2, ACY3, ACYP1, ADA, ADA2, ADAM19, ADAMDEC1, ADAMTS2, ADAMTSL2, ADCK5, ADD1, ADGRD1, ADGRG3, ADISSP, ADORA2B, AGFG2, AGMAT, AGRN, AHR, AIF1, AIF1L, AIM2, AJM1, AKAP12, AKIP1, AKNA, ALCAM, ALDH1B1, ALDH4A1, ALDOA, ALG5, ALKBH2, ALKBH4, ALOX5, AMIGO2, ANAPC5, ANGPTL2, ANK1, ANK2, ANKRD13B, ANKS3, ANPEP, AOAH, AP1S3, AP3M2, APBB1IP, APEX1, APLNR, APMAP, APOBEC3C, APOBEC3F, APOBEC3G, APOC1, APOD, APOE, APOL3, ARHGAP20, ARHGAP25, ARHGAP4, ARHGDIB, ARHGEF11, ARHGEF19, ARHGEF40, ARHGEF6, ARHGEF7, ARL6IP5, ARL6IP6, ARMC7, ARPC1B, ARRB2, ARSB, ARTN, ARV1, ASF1A, ASF1B, ASPG, ASPH, ASS1, ATAD2, ATIC, ATP13A1, ATP1A2, ATP1B2, ATP2A3, ATP7B, ATP8B4, ATPSCKMT, ATRN, ATXN2L, B2M, B3GALT9, B3GAT3, B3GNT4, B4GALT4, B4GALT5, BACE1, BAHCC1, BANF1, BATF, BATF3, BAX, BBC3, BBS4, BCL2L12, BCL2L13, BEX4, BGN, BHLHE41, BICC1, BID, BIK, BLOC1S4, BLVRA, BMP7, BOC, BOLA2B, BOLA3, BPHL, BRD3OS, BRIX1, BRPF1, BRWD3, BSCL2, BTBD2, BTN2A2, BTN3A3, C12orf75, C15orf61, C16orf54, C17orf107, C17orf113, C19orf18, C1QA, C1QB, C1QBP, C1QC, C1QTNF1, C1R, C1RL, C1S, C1orf53, C2, C2CD2, C3, C3orf80, C5orf15, CABIN1, CAD, CADPS, CALD1, CALHM2, CALHM6, CARD16, CASP7, CBLN3, CBR3, CCDC107, CCDC163, CCDC170, CCDC78, CCDC8, CCDC97, CCL19, CCL2, CCL26, CCL3, CCL4, CCL4L2, CCL5, CCN4, CCN6, CCNB1, CCND1, CCP110, CCR1, CCR5, CCT3, CCT8, CD14, CD151, CD163, CD163L1, CD274, CD276, CD300A, CD33, CD34, CD37, CD3D, CD3E, CD4, CD40, CD48, CD52, CD53, CD6, CD7, CD70, CD74, CD80, CD83, CD84, CDC20, CDC26, CDC42EP4, CDCA7L, CDK18, CDK19, CDK2AP1, CDK2AP2, CEBPD, CELSR1, CENPF, CENPH, CENPU, CENPW, CEP44, CEP68, CEP95, CFAP119, CFAP20, CFB, CFD, CFH, CFHR3, CHAF1A, CHCHD10, CHD1L, CHGB, CHMP7, CHPF, CHSY3, CIITA, CIT, CLASRP, CLEC10A, CLEC12A, CLEC2B, CLEC4A, CLIP2, CLK2, CLN6, CLNS1A, CLPP, CLSTN3, CMC2, CMKLR1, CMSS1, CMTM7, CMTM8, CNPY3, CNTROB, COA4, COA5, COA7, COL15A1, COL18A1, COL3A1, COL4A1, COL4A2, COL6A1, COL6A2, COL6A3, COMP, COMTD1, COPE, COPS7A, COQ8A, CORIN, CORO1A, COTL1, COX17, COX7A2, COX7C, COXFA4L2, CPNE7, CPSF6, CPT1A, CRIP2, CROCC, CROT, CRTAP, CRY1, CSAG1, CSF1, CSF1R, CSPP1, CTAGE9, CTSB, CTSH, CTSK, CTSO, CTSS, CTSW, CTSZ, CUL9, CX3CL1, CXCL10, CXCL11, CXCL12, CXCL13, CXCL16, CXCL9, CXCR3, CXCR5, CXorf65, CYB5A, CYBA, CYBB, CYFIP2, CYP1B1, CYSLTR1, CYSTM1, CYTH1, CYTH2, D2HGDH, DAGLA, DARS2, DCAF15, DCANP1, DCTPP1, DDHD2, DDIT4L, DDOST, DDT, DDTL, DDX3Y, DDX47, DDX59, DEAF1, DENND4A, DENND5A, DES, DHRS13, DHX8, DIO3, DIRAS3, DKK1, DKK3, DLL1, DMAP1, DNAAF5, DNAH1, DNAJA1, DNAJA3, DNAJB11, DNAJC10, DNAJC19, DNAJC9, DNPH1, DOCK10, DOCK2, DOHH, DOK1, DOK3, DOP1A, DPH2, DPH7, DPP7, DRAM1, DTYMK, DUS3L, DYNLT5, DYRK2, DYRK3, DZIP1, E2F5, EBI3, ECE1, ECEL1, EEF1A2, EFTUD2, EHD3, EHMT1, EHMT2, EID1, EIF2D, EIF3K, EIF4A1, ELAC2, EMC10, EMC6, EMILIN1, EMILIN2, EMP3, ENG, ENOX2, ENPP2, ENTR1, EOLA2, EPHX1, ERCC2, ERCC6L2, ERF, ERH, ERP29, ESD, ESPN, ESYT2, ETV5, ETV7, EVA1B, EVC2, EVI2B, EXOC3L4, EXOSC1, EXOSC7, EXOSC9, EXT1, FABP3, FAM110A, FAM117A, FAM13A, FAM171A2, FAM184A, FAM20C, FAM3A, FAM50B, FAM76B, FANCA, FASLG, FASN, FBLN1, FBLN2, FBRSL1, FBXL6, FBXL8, FBXO21, FBXO9, FCER1G, FCGR2B, FCGR3A, FCGRT, FCHO1, FCN3, FCRLB, FERMT2, FERMT3, FGD2, FGL1, FGL2, FGR, FHIP1B, FKBP11, FKBP7, FKBP8, FLNA, FLT1, FLT3LG, FMC1, FMNL1, FMO1, FN1, FOXO4, FPR3, FRAT1, FRK, FRZB, FSD1, FUCA1, FUS, FUT7, FYB1, FYN, GANAB, GANC, GBP1, GBP2, GBP4, GBP5, GCC1, GCLM, GCNT1, GCSH, GEMIN2, GFI1, GIMAP1, GIMAP4, GIMAP6, GIMAP7, GIMAP8, GLB1, GLDC, GLI1, GMFB, GMFG, GMPR, GNB4, GNLY, GOLM1, GOPC, GPC1, GPC4, GPC6, GPR135, GPR34, GPR55, GPRIN3, GPX4, GRAMD1A, GRAMD4, GRINA, GRK3, GSAP, GSDMD, GSR, GSTT2B, GTF2B, GTPBP10, GTPBP8, GZMB, H2AZ1, HADH, HAPLN3, HARS2, HCK, HCLS1, HCST, HDAC10, HDAC6, HENMT1, HEXA, HEXIM1, HEY1, HFE, HGH1, HLA-B, HLA-C, HLA-DMA, HLA-DMB, HLA-DOA, HLA-DPA1, HLA-DPB1, HLA-DQA1, HLA-DQB1, HLA-DRA, HLA-DRB1, HLA-F, HLTF, HMGB2, HMGCR, HNMT, HNRNPA2B1, HOXB3, HPS3, HS3ST3B1, HSD11B2, HSPB9, HSPD1, HSPE1, ICAM1, ICOSLG, IDH3B, IDO1, IER5L, IFFO1, IFI30, IFI35, IFITM1, IFITM10, IFITM2, IFITM3, IFT20, IFT27, IFT43, IGFBP2, IGFBP4, IGFBP5, IGFBP7, IGFL2, IGFL4, IGFLR1, IL12RB1, IL15RA, IL17RE, IL18BP, IL1RAP, IL20, IL2RA, IL2RB, IL2RG, IL32, IL7, IL7R, IMMP2L, INCENP, INPP5D, INPP5E, IQGAP2, IRAG2, IRF1, IRF8, ISLR, ISOC2, ISYNA1, ITFG2, ITGA4, ITGAL, ITGAX, ITGB2, ITGB6, ITPA, IVD, IVNS1ABP, JSRP1, KAT2A, KCNAB2, KCNE3, KCNH3, KCNJ8, KCNQ1, KCTD12, KCTD7, KDELR1, KDM4B, KDM8, KIAA1143, KIAA1755, KIF21B, KIF2C, KLC2, KLHL22, KLHL5, KLRD1, KLRK1, KMO, KRI1, KRT18, KRT8, L3HYPDH, L3MBTL1, L3MBTL4, LACTB2, LAG3, LAIR1, LAMB1, LAPTM4B, LAPTM5, LARGE2, LARS2, LAT, LCK, LCN6, LCP1, LCP2, LDB3, LDLRAD4, LEF1, LGALS2, LGALS3BP, LGALS9, LGMN, LGR4, LHFPL6, LIF, LIFR, LILRB2, LILRB4, LIMD2, LIME1, LIMS2, LIN9, LIPA, LMF2, LMNB1, LOC102724594, LOXL1, LPCAT1, LPCAT3, LRCH3, LRCH4, LRFN4, LRIG3, LRMDA, LRP5, LRRC39, LSM2, LSM4, LSP1, LST1, LTAP1, LTB, LTO1, LTV1, LUC7L, LY6E, LY6G5B, LY75, LY96, LYSET, LYZ, MAD2L1, MADD, MAGED2, MAGOHB, MAIP1, MAK16, MAMLD1, MAN1A1, MAN2B1, MAP3K10, MAP3K14, MAP3K5, MATK, MAZ, MB, MBD4, MCM5, MCM7, MDK, MECR, MED17, MED22, MEST, METTL17, METTL22, METTL26, METTL3, METTL8, MFAP4, MGAT4A, MGME1, MICALL2, MICB, MINDY4, MIPEP, MLF1, MLH1, MLLT6, MMP12, MMP14, MMP2, MMP23B, MMP24OS, MMP28, MMP9, MND1, MNDA, MOCS1, MOGS, MPEG1, MPHOSPH9, MPP1, MR1, MRC1, MRC2, MRPL16, MRPL18, MRPL53, MRPS7, MS4A6A, MSRB1, MTA1, MTCP1, MTHFD1, MTHFD2, MVB12B, MYADM, MYBBP1A, MYBPHL, MYC, MYDGF, MYEF2, MYH11, MYH7, MYL1, MYL3, MYO1F, MYO7A, MYOF, NAAA, NACC2, NAGPA, NBN, NCAPD2, NCAPH, NCKAP1L, NCOR2, NDUFAB1, NDUFAF4, NDUFB6, NDUFS3, NEK4, NEK6, NENF, NES, NETO2, NEXN, NFKB2, NFYB, NHSL2, NICN1, NID2, NIPSNAP3B, NIT2, NKG7, NLE1, NME2, NME3, NMNAT3, NNMT, NOB1, NOLC1, NOP16, NOTCH1, NPC2, NPEPL1, NPHP4, NPL, NPM1, NPRL2, NPRL3, NPTN, NR1H3, NR2F1, NRAP, NRP1, NRP2, NRXN2, NSD2, NTF4, NTN4, NTRK1, NUCB1, NUDT1, NUDT3, NUDT5, NUP210, NUP42, NUP54, OAT, OAZ3, OBP2A, OGFOD2, OLFML2B, ORAI3, ORC3, ORMDL1, OSGEPL1, OTOA, OXA1L, P2RX7, P2RY13, P3H1, P4HTM, PAICS, PARK7, PARL, PARP12, PARP3, PARP8, PBK, PBLD, PBX2, PCCA, PCLAF, PCLO, PCNA, PCSK1N, PDCD1, PDE1B, PDE4B, PDGFRA, PDGFRB, PDHA1, PDIA3, PEBP1, PET117, PFKM, PHB2, PHF8, PHKB, PHRF1, PHTF1, PHYKPL, PICK1, PIDD1, PIGBOS1, PIK3AP1, PIK3R3, PILRA, PIP5K1A, PIR, PITPNM1, PKD2, PKM, PKN1, PLA2G15, PLA2G2D, PLAAT4, PLAC9, PLAGL1, PLAT, PLBD2, PLCG2, PLD3, PLEK, PLEKHA6, PLEKHO1, PLOD1, PLOD3, PLPP2, PLXNA1, PLXNB1, PLXNC1, PMP22, PMPCA, PMS2, PNPLA6, PODN, PODXL, POFUT1, POFUT2, POLR1E, POLR2E, POLR3D, POLR3H, POLR3K, POMT1, PON2, PON3, POSTN, POU2F1, POU5F1, PPA1, PPFIA3, PPP1R3F, PPWD1, PRAM1, PRELID2, PREX1, PRIM2, PRKAA1, PRKAG1, PRKCSH, PRKD2, PRKG1, PRMT1, PRPF19, PRPF4, PRPF8, PRR12, PRR3, PRR36, PRR7, PRRC2A, PRRG1, PRRT2, PRSS12, PRUNE2, PSAP, PSMA3, PSMB10, PSMB8, PSMB9, PSMD3, PSME1, PSME2, PSMG4, PTDSS1, PTGER4, PTGIS, PTN, PTPN6, PTPN9, PTPRC, PTPRN2, PTPRU, PUDP, PUS1, QTRT1, RAB20, RAB29, RAB3IL1, RAB40B, RAB4B, RABGGTB, RABL2A, RAC3, RALGDS, RALY, RAMP2, RANBP1, RAPGEF1, RARB, RARRES2, RASSF2, RASSF4, RAVER1, RB1, RBM12B, RBP1, RCN1, RCN2, RCSD1, RECK, RECQL, REPIN1, REXO1, REXO4, RFX7, RGL4, RGS10, RGS18, RGS5, RHNO1, RHOBTB3, RILPL2, RIPK3, RIPOR2, RNASET2, RNF130, RNF152, RNF166, RNF213, RNF26, RNPEP, ROM1, RPA3, RPAP3, RPL10A, RPL11, RPL13A, RPL19, RPL26, RPL3, RPL5, RPLP0, RPP38, RPS10, RPS12, RPS15A, RPS2, RPS23, RPS3, RPS3A, RPS4X, RPS6, RPS8, RPUSD1, RTL8A, RTN1, RUMY1, RUMY3, RUNX1, RUNX3, RUVBL1, S100A1, S100A3, S100B, SAA1, SAMHD1, SAMM50, SAMSN1, SARM1, SAT1, SAT2, SBF1, SCAMP4, SCAP, SCGB1A1, SCO1, SCPEP1, SDC3, SDHB, SDHD, SDR39U1, SECTM1, SELENOH, SENP3, SEPHS2, SERPINB9, SERPINF1, SERPING1, SERPINH1, SETD9, SGCA, SGF29, SH2B3, SH2D1A, SH3BP4, SHCBP1, SHMT2, SHROOM3, SIDT2, SIGLEC1, SIGLEC10, SIPA1, SIRAL1, SIVA1, SKA2, SKP2, SLAMF8, SLC12A4, SLC12A7, SLC15A3, SLC17A9, SLC19A1, SLC1A3, SLC1A5, SLC25A22, SLC25A29, SLC25A5, SLC25A6, SLC29A1, SLC2A3, SLC2A8, SLC30A5, SLC35A1, SLC39A13, SLC40A1, SLC43A1, SLC43A2, SLC46A1, SLC52A2, SLC7A6, SLC7A7, SLC9B2, SLCO2B1, SLFN11, SLIRP, SLX1A, SMAD4, SMAP2, SMARCB1, SMARCD1, SMOC2, SMYD5, SNCA, SNCG, SNRNP200, SNRPA, SNRPD1, SNRPF, SNRPG, SNX17, SOCS1, SOCS2, SOD3, SPAG5, SPARC, SPARCL1, SPATC1L, SPI1, SPN, SPOCK2, SPRED1, SRD5A3, SREBF1, SRM, SRRT, SSBP3, SSBP4, SSPN, SSR1, ST3GAL2, STAB1, STAT1, STAT5A, STAT6, STC1, STXBP5, SULF1, SULF2, SULT1A1, SUMO1, SUN2, SUSD2, SYMPK, SYTL1, TAP1, TAP2, TAPBP, TARBP2, TASOR2, TATDN1, TBCB, TBCD, TCEA2, TCF7L2, TCN2, TDRD6, TEAD2, TFEC, TFRC, TGFB2, TGFB3, TGFBI, THADA, THAP12, THBS4, THNSL1, THOC3, THOC7, THSD7A, THY1, TIFAB, TIGD5, TIMM21, TIMMDC1, TINAGL1, TIPE2, TJAP1, TLN1, TLR1, TLR4, TLR7, TLR8, TMED1, TMEM119, TMEM131, TMEM138, TMEM168, TMEM176A, TMEM176B, TMEM177, TMEM220, TMEM229B, TMEM61, TMEM63B, TMEM69, TNC, TNFRSF10B, TNFRSF12A, TNFRSF14, TNFRSF1B, TNFRSF6B, TNFSF12, TNFSF13B, TNNC2, TNNI1, TNNT3, TNRC18, TOE1, TOMM7, TOR2A, TOX, TP53, TP53AIP1, TPM2, TRA2B, TRAF2, TRAF3IP3, TRAP1, TRDN, TRIM22, TRIM27, TRIM47, TRIP13, TRMT9B, TRPM7, TRPV2, TSKU, TSPAN11, TSPAN33, TSPAN4, TSPAN7, TTC33, TTC8, TWIST2, TYK2, TYROBP, TYW2, UBA7, UBD, UBE2C, UBE2L6, UBE2S, UCP2, UNG, UQCC1, UQCRFS1, UQCRH, URM1, UROD, VAMP7, VAPB, VAV1, VCAM1, VCAN, VGLL3, VGLL4, VILL, VIM, VOPP1, VPS37D, VWCE, WARS1, WAS, WBP1, WDR45, WDR70, WDR76, WDR81, WDR83OS, WIPF1, WRNIP1, WWTR1, YIF1B, YRDC, ZAP70, ZBTB10, ZBTB48, ZC3H12D, ZEB2, ZFAND1, ZFAND2A, ZFHX4, ZFP64, ZFPM1, ZIC2, ZKSCAN4, ZMAT1, ZMYND15, ZNF19, ZNF22, ZNF235, ZNF25, ZNF382, ZNF428, ZNF429, ZNF480, ZNF618, ZNF627, ZNF687, ZNF696, ZNF704, ZNF787, ZNF830, ZNF875, ZNF880, ZNF891, ZRANB3, ZSCAN2, ZSCAN26

Column: ADVS-10-2204514-s005.xlsx-Supple_6C-Supplementary_Table_6_Dominantly_expressed_genes_in_HNSCC_under_ferroptotic_stress
Caption: two platforms: the top 1500 genes up‐regulated in ferroptosis_high group by spatial transcriptomics (Table **S6A**)  Supporting Information  Click here for additional data file
Genes (42): AIM2, ARHGAP25, BRIX1, CCL5, CCND1, CD163L1, CD274, CTSK, CTSO, CTSS, CYBB, DOK1, EMILIN2, EVI2B, EXOSC7, FAM184A, GANC, GBP1, GPR135, HLA-B, IER5L, IFI30, IGFBP7, ITGA4, LACTB2, LCP1, LY96, MED17, NNMT, PBLD, PTGER4, RAB3IL1, SARM1, SLC1A3, TFEC, TLR1, TLR4, TNFRSF1B, TNFSF13B, TP53, ZNF25, ZNF480

Column: ADVS-10-2204514-s003.xlsx-工作表1-Supplementary_Table_3_Signature_gene_lists_for_enrichment_analysis_to_annotate_the_gene_correlation_network
Caption: 25  EMT,[ 26 ] and interferon‐stimulated gene (ISG)[ 27 ] signature sets (Table **S3**)  Supporting Information  Click here for additional data file
Genes (43): ACVRL1, ADAM12, ANXA6, ATP10A, CALD1, CDH2, CMTM3, CNRIP1, COL1A1, COL1A2, COL3A1, COL5A1, COL5A2, COL6A1, COL6A2, COL6A3, DAB2, DACT1, EMILIN1, FAP, FN1, FSTL1, FYN, GLT8D2, GNAI2, HLX, LAMA4, LIX1L, NID2, OLFML2B, OLFML3, PCOLCE, PDGFRB, PMP22, POSTN, SPARC, ST3GAL2, SYT11, TIMP2, VCAN, VIM, ZEB2, ZNF469

Column: ADVS-10-2204514-s003.xlsx-工作表1-Unnamed_1
Caption: 25  EMT,[ 26 ] and interferon‐stimulated gene (ISG)[ 27 ] signature sets (Table **S3**)  Supporting Information  Click here for additional data file
Genes (11): ACSL4, ALOX12, ALOX15, ALOX5, DPP4, GCLM, HMGCR, LPCAT3, SAT1, TFRC, TP53

Column: ADVS-10-2204514-s003.xlsx-工作表1-Unnamed_2
Caption: 25  EMT,[ 26 ] and interferon‐stimulated gene (ISG)[ 27 ] signature sets (Table **S3**)  Supporting Information  Click here for additional data file
Genes (29): CD4, CSF1, CSF2, CSF3, CXCL8, HLA-DRA, HLA-DRB1, HLA-DRB3, HLA-DRB4, HLA-DRB5, IFNA1, IFNB1, IFNG, IL10, IL11, IL13, IL15, IL1A, IL2, IL3, IL4, IL5, IL6, IL7, PDGFA, TGFB1, TGFB2, TGFB3, TNF

Column: ADVS-10-2204514-s003.xlsx-工作表1-Unnamed_3
Caption: 25  EMT,[ 26 ] and interferon‐stimulated gene (ISG)[ 27 ] signature sets (Table **S3**)  Supporting Information  Click here for additional data file
Genes (18): CCL5, CD27, CD274, CD276, CD8A, CMKLR1, CXCL9, CXCR6, HLA-DQA1, HLA-DRB1, HLA-E, IDO1, LAG3, NKG7, PDCD1LG2, PSMB10, STAT1, TIGIT

Column: ADVS-10-2204514-s003.xlsx-工作表1-Unnamed_4
Caption: 25  EMT,[ 26 ] and interferon‐stimulated gene (ISG)[ 27 ] signature sets (Table **S3**)  Supporting Information  Click here for additional data file
Genes (38): BST2, CA2, CCNA1, CXCL1, CXCL10, DDX60, GALC, HERC6, HLA-B, HLA-G, HSD17B1, IFI27, IFI35, IFI44, IFI44L, IFI6, IFIT1, IFIT3, IFITM1, IRF7, ISG15, LAMP3, LGALS3BP, LY6E, MCL1, MX1, MX2, OAS1, OAS3, OASL, PLSCR1, ROBO1, SLC6A15, STAT1, THBS1, TIMP3, TRIM14, USP18
